Paper: PMC11842674
Gene lists read by software from the paper's tables and supplementary files (Rummagene). Names were converted to human gene symbols, whatever the organism studied; row order is not kept.

Column: bmr.0152.f1.pdf-0-Gene
Genes (17): ULK1 ACAN RUNX2 GAPDH TCEAL1 MMP13 ADAMTS5 CXCR4 COL10A1 ATG5 COL2A1 BECN1 MAP1LC3B POU5F1 SOX9 SOX2 SIRT1
